Paper: PMC8807873
Gene lists read by software from the paper's tables and supplementary files (Rummagene). Names were converted to human gene symbols, whatever the organism studied; row order is not kept.

Column: LSA-2021-01314_Supplemental_Data_2.xlsx-Flow_PBMC_T_cell_panel-Target
Genes (11): CD69, CD38, FAS, CD14, CD8A, CCR7, CD40LG, CTLA4, CD28, CXCR3, CD4

Column: LSA-2021-01314_Supplemental_Data_2.xlsx-Flow_Lung_T_cell_panel-Target
Genes (11): CD4, CD28, CCR7, FAS, ITGAE, CD8A, CXCR3, CTLA4, CD69, CD40LG, CD14

Column: LSA-2021-01314_Supplemental_Data_2.xlsx-Flow_BALF_cell_panel-Target
Genes (11): CD63, CD86, CCR5, MRC1, CR1, CD68, CD80, CD163, CX3CR1, CD14, CCR7

Column: LSA-2021-01314_Supplemental_Data_1.xlsx-Macrophage_Gene_Module_3-Column1_1
Genes (42): SIGLEC1, SLFN5, CMPK2, APOBEC3A, IRF7, RSAD2, XAF1, NT5C3A, TMEM123, DDX60, EPSTI1, IFI6, GIMAP4, OAS3, OAS2, IFI27, OAS1, IFIT5, KCNH7, HERC5, IFIT3, LGALS3BP, IFI16, UBE2L6, EIF2AK2, ISG15, PLAC8, MX2, IFIT1, STAT1, RIGI, OASL, ISG20, MX1, IFIT2, SERPING1, IFI44, IFI44L, GBP3, APOL2, PLA2G4C, TNFSF13B

Column: LSA-2021-01314_Supplemental_Data_1.xlsx-Macrophage_Gene_Module_5-Column1_1
Genes (140): C3AR1, STAP1, SIGLEC5, PARP14, TNFSF10, ADA, CLEC2B, LAT2, MTHFD2, PSMA6, IL4I1, S100A10, SHISA5, PLAAT3, UNC93B1, RILPL2, RAB8A, IDO1, SPATS2L, S100P, SP100, HMOX1, FN1, IFI30, IL1RN, FYB1, LILRA1, ANXA1, CST3, SAMHD1, CXCL10, SCIMP, LAP3, PSMD11, BST2, COMT, NAPA, FPR3, CNP, SAMD9, C1QB, TMEM50A, DTX3L, SOD2, DDX60L, DNPEP, PLD3, SDC3, IFNGR2, RNF213, GBP7, VMO1, MCL1, PHF11, NINJ1, CCR1, SCN1B, FCN1, DSE, STX11, SRGN, TFEC, MOB4, MARCKS, APOBEC3H, WSB1, TIMP1, MT2A, RBX1, SAMD9L, CIRSR, EMP3, PSMA3, ERO1A, NMI, C1QC, CIMAP1B, NAMPT, SLC38A5, PSMB10, ABI3, ZNFX1, PLEKHO1, LSM2, NIBAN1, H2AC6, GPBP1, CHMP5, LAMP1, ATP6V1G1, TLR3, SP110, SDCBP, PML, RNF181, VMP1, STAT2, JAK2, C3, SUB1, RTCB, GLRX, ATOX1, CD86, B2M, SMPDL3A, APOL6, SNX10, IFI35, MS4A6A, SAT1, PKIB, PSME2, PSMB8, TMSB10, PSMB9, DHX58, PLAAT4, PLA2G2D, CASP1, HERC6, RNASE6, ADAR, CD38, CCL8, HNRNPDL, PSMA2, ERH, ADAMDEC1, PSMA5, MPP1, LGMN, PSMA4, POMP, CD69, ITM2B, ABI1, CD47, GADD45B, KLF6
